Gene lists read by software from the paper's tables and supplementary files (Rummagene). Names were converted to human gene symbols, whatever the organism studied; row order is not kept.

Genes (5): DLG4, PECAM1, ADAM10, IDE, BACE1
Column: zee4592.nxml--Target; zee4592.nxml--Name_of_Antibody
Caption: Antibody Table6E10Iba1IDEPSD95ADAM10SynaptophysinCD31BACE1β-Tubulin

Paper: PMC4655221
